Gene lists read by software from the paper's tables and supplementary files (Rummagene). Names were converted to human gene symbols, whatever the organism studied; row order is not kept.

Genes (10): COQ3, CYB5R3, ENDOD1, HSD11B2, LYPD2, MYL4, PDE5A, PEX1, SLC22A3, TREML1
Column: jir-18-4435.nxml-Table_2-Protein

Genes (10): CAPSL, CFAP52, DHRS9, EFHC2, FZD2, LYPD2, PEX1, PRAF2, ROPN1L, SPAG6
Column: jir-18-4435.nxml-Table_3-Protein

Paper: PMC11955737
